Paper: PMC10835874 (part 3 of 3)
Gene lists read by software from the paper's tables and supplementary files (Rummagene). Names were converted to human gene symbols, whatever the organism studied; row order is not kept.

Column: 10020_2024_789_MOESM2_ESM.xls-Table_S18-Unnamed_1
Genes (1209): ZFPM1, ATP5F1C, FKBP9, ASB6, OTUD5, CTSA, KIF2C, KLK4, KDM5B, ZNF518B, P2RY11, ZBTB7A, GATAD2B, TCOF1, ACP3, SUCLG1, CLSPN, SEC13, HAPSTR1, MINDY3, IFI44, SDC1, CCNF, FGD3, PACS1, SCAP, POLR2J, ABHD15, DSEL, TRIM17, KCTD5, CC2D1A, KRIT1, TMPO, IFNAR2, H2BC4, ENDOD1, YIPF1, EPHB4, SRPK3, ANKLE2, POM121C, TMEM184A, ANKMY1, MRGBP, TRIM41, ZNF263, BTN3A1, SRD5A2, ZNF256, VGLL4, DNASE1, CSF2RB, KNTC1, ENTREP1, EZH2, CTNNBL1, CCNO, POF1B, VKORC1, MAP3K10, PLEKHH1, INPP4A, H2BC13, XRCC2, H2AC14, GRB10, SETD5, FBXO45, TMEM256, TMEM43, MCM3, FRY, FEN1, UNC93B1, HARS1, MYPOP, SDC4, SCP2, ZSCAN9, CLDN4, FBXO25, CTH, HILPDA, NUDT10, ARG2, SP110, CDH17, SPAG5, CENPU, ARL8A, PLEKHH3, NCOA3, ODF2, FCGR2A, HEBP1, JRK, ZNF513, SPSB2, APBA3, TGIF2, ZNFX1, KDM2A, POLQ, TACC3, TBC1D31, CDC20, BMP2K, HASPIN, C1orf35, PIGQ, DPP9, FAM193B, CEP170B, LAPTM4B, DNAJB6, CHD4, TMX3, HTR1F, SUV39H1, CISH, HUNK, CDKL5, SMAD4, GMEB2, VSIG10L2, DIS3L2, MARK4, DGKQ, IL2RA, ZNF584, KLF13, YOD1, NFKBIB, XRCC1, COX17, YEATS2, PARPBP, ZFC3H1, FBXO33, DYNC2I2, C1QTNF6, ISYNA1, BAP1, LSM14B, CIITA, UBE3B, IFIT3, ZNF346, ARHGEF5, THOC6, AMIGO2, MAFG, LGALS4, WDR83, FMO5, ADAR, CEP55, COL10A1, CPNE1, HLF, C19orf47, OGFR, GARS1, CDKN3, SACK1D, SKIC3, BCAT2, GTSE1, GATAD1, TMEFF2, ARID1A, UBXN11, TSPAN1, CDK5RAP1, ARHGAP6, PIP5K1A, MNX1, ATP5PB, SMC5, TACR1, OLR1, CHRAC1, KIAA1549L, ZNF579, C7, DDIAS, C1orf159, MTMR14, ZNF500, CDC37L1, AP5B1, RASAL3, TRAF2, RSAD2, MGAT4B, PRPF3, SNX29, MED13L, PEX26, PLEKHG6, GPRASP2, UBE2T, CMTR1, ZBTB43, GCC2, LURAP1L, BANP, ABCA5, SCNN1A, LDLRAD3, POLR1A, CYTH3, CDT1, TONSL, RASSF3, PHF6, FAM193A, RUBCN, SMYD5, NRF1, PLCE1, NMNAT3, ALDH1A3, AP5Z1, HPSE2, FKBP10, ALDH9A1, CHRM1, TFAP2A, NEK11, BTN2A2, ACSM5, LIG1, CUX1, SLC30A4, PARP1, ZNF696, POLG, FASTK, SLC26A6, HSD17B2, EPSTI1, FAH, ZNF250, NUDT1, DDIT4, APOF, PEMT, ARHGDIG, ZSWIM4, ACSL3, ADI1, PDHB, DBNDD1, PLK1, ACTN4, NOCT, KHDC4, E2F1, TSC22D2, ACOX1, H2AC8, OR51C1, UNC5D, WNT7B, EME1, NFATC2, MT1H, PATL1, RBL1, RBM10, H1-4, CTSZ, H2AC21, PCCA, HJURP, TRIP12, GTPBP2, ZGPAT, HCN3, CCNH, PHYHD1, COG6, JKAMP, IPO7, MOAP1, SAMD9, LRRC20, AVL9, DNAJC30, MDK, NUF2, RSPO2, CENPL, H4C9, CCDC124, ZNF213, PDZRN4, C5orf24, ZNF777, MSANTD2, TXNDC16, DPP4, FBN2, HNRNPA2B1, WIPI2, KGD4, PABPC1, VDR, PRKACA, PAX5, MAPK14, SCAF4, SLC2A12, SEMA4F, CEP131, LMNB2, PABPC5, PSMG3, TNPO2, SLC23A3, WDHD1, KIF3C, VCAN, STK38, RALY, H2BC3, KIT, ARHGAP39, MBD6, CAPN6, RBSN, AEBP2, FANCI, PDE4DIP, CRACDL, MAPK3, JADE2, CHAC2, ADCK5, KLHL31, PRKAG2, MCM8, CACTIN, CAPS, ECT2, CDV3, INO80C, ARMC10, KRABD3, ZNF646, LTBP1, ORAI2, WIZ, ZNF768, DSN1, OSBPL11, TXNL1, NINL, TBC1D10B, RUNX1, ELK3, HS1BP3, DHX58, AGL, C15orf40, SLC30A2, ERV3-1, ZFP62, CRIP2, LRRC31, ITGA11, SUN1, RASSF5, ZNF398, CTHRC1, RBBP8NL, LDLRAD4, HSPA6, ATP1A2, OVOL1, ITPKC, EIF3A, ZNF337, MTA1, KLK3, SCAMP1, CREBBP, TCF20, DDX39A, ABCD1, PCNT, SPR, KRT19, GLB1L2, MKI67, ADAMTS16, SLC24A3, OASL, FBXL6, NUP62, MED14, RBCK1, IQCE, CYP39A1, MUC1, TYK2, ANKRD45, SAXO4, COL3A1, INPP5E, TMEM132A, HDGFL2, PPP4C, TSPAN9, RACGAP1, TNFRSF12A, MUC5B, AP4M1, C19orf53, NSUN6, RAB12, DCAF15, HOXB6, POLD3, CHEK1, MORN3, GNPTAB, DNAJC3, CDC45, RGS16, BCL7C, MCM5, EGLN3, BCL2L1, PLCB3, AEBP1, ZNF217, NPY, CHAF1A, OGN, SPRED2, RASSF1, SPINDOC, SPCS3, NSD2, DLD, ADGRL2, TPX2, DNASE2, SLC7A1, PABPN1, DDOST, RAC1, PTPDC1, C2orf68, DYNC2I1, ALG5, SIX5, PARD6G, PLEKHO2, SULF1, DDX41, CASP2, RAB27B, EIF1AD, KCNAB2, TBC1D9B, MIDN, HOXB7, RBM15, SERTM2, SGPP2, CEP72, UCKL1, ATF7IP, PRR16, LIFR, ZNF12, ACTR2, NOX4, DIMT1, CDR2, HERC6, PSME2, ZNF707, GAL3ST4, STX2, PDPN, ADAP2, CASP10, SEMA3C, GATAD2A, SUPT5H, ZNF394, FOXM1, THBS2, H2BC14, RAE1, TMSB10, OSBPL10, MORC2, CDON, ASPM, RRAGC, INHBA, RAB43, SMARCA4, IL4I1, SNRNP35, ADAMTS2, NBEAL2, H2BC17, CCNB2, RASA2, SMURF1, NEO1, CFAP20DC, ANTXR1, MYBL2, ACYP1, KIFC2, MCM2, COPS3, HOXB5, NFATC2IP, ZBTB16, PLA2G4F, TPD52L2, GTF2I, WRAP73, SMC1A, ZNF30, SLC45A3, NR1H2, MED12, TTYH3, DUSP4, CDC37, GTF2IRD1, MYZAP, TLNRD1, IL32, TOP2A, HIP1R, PRKCSH, TRIM46, TTC21A, ATG7, TCEA2, WIPF3, TNNT3, CDCA2, GTF3C5, FRMD5, BUD23, RCE1, EPHX2, RECQL4, CHST15, KCTD13, ALDH1A2, WASF1, CTSW, LPIN3, CIT, AKAP8L, MAP1LC3A, H3C11, FCGR2B, ASTN2, ZKSCAN3, ENTPD5, TMEM115, NEMP1, HELZ2, SLC37A3, STOX1, SKP2, SGK2, MED25, CDKN2B, FTH1, WEE1, AKT2, RAB8A, RIC8A, SP1, MAD1L1, MAP4K4, PIP4P1, STK36, H2AC15, JMJD8, CDKN2A, HPS3, KIF26B, KIF11, PRKCI, DDX60, WHRN, SEPTIN8, ACKR2, GREM1, RMI2, NAAA, ECEL1, ZNF335, SLC35H1, SRPK2, TFAP2C, CDK7, FAM13C, RAD51AP1, NDE1, SERTAD2, SMC4, ELP2, ARMC9, CRTC3, CPSF4, GET4, UBAC1, MT1M, KIF15, MXRA8, PAK1, NRXN3, PLEKHA8, CEP164, S100A11, PLEKHA7, NUBP2, GNAS, RMND5B, MCM6, GRAMD1A, ELOVL7, ZNF324, PLPP6, LYSET, FAR2, RRAD, MRPL55, TLR6, XPNPEP3, PCNX3, ZNF282, GSK3B, H1-10, ARHGEF1, GLUD2, KLK2, OIP5, SF3B2, KIF14, IPO9, FCRL6, NELFB, TULP3, CCDC24, FAP, ZNF668, ZSCAN21, CHAF1B, ATP1B1, ZNF324B, SHARPIN, ZNF530, HAX1, SAMD9L, PLCH1, SQLE, ADM, REEP4, MTG2, SLC16A3, NCK2, NCAPD2, ARRDC2, PDAP1, ALG6, SYT4, PBK, ADAMTS6, REPS2, CLK2, CHTF18, ANKRD50, HSPA5, CRYBA2, KCNK17, MARK2, RCN3, UBAP2L, MAPKAPK2, PKD1, CCDC191, ABTB2, OPTN, RAB6B, DDX23, SLC17A4, LARP1, H1-3, SLC12A9, PDE4D, IGF1, BAZ2A, PYGO2, CEP135, INAFM2, TIMM21, SPPL3, STC2, HDAC7, GDPD3, TRERF1, JOSD2, PAGE4, SH2B3, STAM2, SCN8A, H2AC12, MESP1, TRAIP, TEDC1, KLHL35, CDK16, HELLS, ANKIB1, CP, DRAP1, TJAP1, KEL, KLHDC7B, IQCC, IFI27, VHL, FAM168A, SLC25A20, CDCA5, E2F8, AKAP7, TMEM65, H3C7, TMPRSS4, PBX4, ZKSCAN5, SLC35D4, GJB1, SCFD1, GNA12, TRIM69, ZMYND19, TP53BP2, CIP2A, RAD54L, RENBP, NUDT12, LRWD1, C2CD3, P3H4, RNASEH2A, GSDMD, FOLH1, SPOP, EPPK1, IFT56, TAFA2, BHLHE40, FGD1, TRPM8, WBP11, CCP110, CENPI, PLK4, SNX8, ZBTB11, MSL2, RALGPS1, WNK1, GIGYF1, CAPN2, RBM12B, DYM, SLFN12L, PLEKHH2, MELK, AMIGO1, E2F2, MEX3A, PLCG1, HDDC2, LEMD2, DIDO1, NCAPG2, EXO1, IFIH1, ARFGAP1, MAGEB17, PARP14, SH3KBP1, MMP11, KNL1, SYK, ZMIZ2, SLC29A2, LIMD2, AFF3, ABCF2, BAHD1, CDCA7, CHLSN, NRP2, NUSAP1, GPR141, H2AC4, GLTP, SH3GL1, SLC39A6, ZNF511, MRPS31, HOOK1, UGT1A7, CAB39L, SPSB3, BRPF1, ATG16L2, UBE3C, SUGP1, SBK1, BCOR, RABL6, ITGAM, ABTB3, WASF3, HTR7, CDH3, ZNF695, WDR90, FANCC, KMT5C, SEMA4D, RSBN1L, GABARAPL2, ZFP36L1, CENPF, USF2, MED24, MECOM, BCL9L, PLXNB1, MUS81, CCNG1, TRIM14, SPPL2B, KIF4A, TMEM8B, CDNF, ILF3, HNRNPL, GEMIN7, SPC24, ZKSCAN4, CFL1, SRPK1, XXYLT1, ROS1, IQGAP3, TOM1L1, ZDHHC18, EDNRB, TOPBP1, ZBTB5, TMEM184B, REXO4, ELN, HIP1, PPM1L, SV2C, NOP9, TMPRSS13, COLGALT1, ZNRF2, VPS72, OAS1, PIEZO1, SSH1, CD86, SMKR1, TAGLN2, FAF2, GIT2, HNRNPUL1, PTRHD1, BGN, ZSWIM8, SCN7A, MAP1S, BRCA1, TYMS, H2BC9, SMPD3, C11orf24, NEDD4L, CDK18, CCDC125, B4GALNT3, ADPRS, GPR35, CALML4, ATL1, TNFSF13B, CRACD, KNOP1, NHSL1, ATP5F1A, CAPN13, ATAD5, NAGK, PHRF1, CNOT3, RNF40, PRR4, PSMC3IP, AKT1, SNAP23, SCRIB, H2BC10, CAPN12, FBXL12, TRAPPC9, GAS2L3, ACADM, GABRG3, AGRN, B3GALT5, MGRN1, NCOA7, SIVA1, DNMT1, SLC7A5, DVL3, CCDC71L, TWIST1, METTL21A, ACADSB, OAS2, NOXA1, NAA40, SAFB, HNRNPU, BMF, CHMP5, H2AC16, CDH24, SH2B1, LCN2, SLC27A2, DERL1, SKAP1, CARM1, MSL1, ZNRD2, IRF7, PLXNA3, BRF1, IGSF9, FSCB, PRR11, H2AC13, CHD8, MTBP, H2BC5, CCDC107, KBTBD2, PCK2, AKAP6, FZR1, ADH5, PRKCD, LY86, VIL1, METTL22, H2BC11, PTK2, WDR62, HSF2BP, YJU2B, MMP26, NUDT15, ALDH3A2, EYA2, TRAF3, GNPDA2, CHPF2, STX1A, C1QBP, RHOH, BRD9, ANLN, QPRT, FAM47E, PLEKHA5, IFI44L, CACNB3, THBS3, LMBR1L, RFC5, MCM7, MAB21L4, CEACAM5, CCDC186, SFRP2, GMPS, RAB33B, SERPINB6, UBN1, PTBP1, CENPE, APOH, MMP28, ERN2, CHRNA2, TOP3A, CCDC92, NPRL3, DUSP15, DMWD, TCHP, TBCC, FES, ARHGAP17, H2BC6, ZNF787, SMPDL3A, JPH4, PRCC, PARP10, ADCY9, GPRC5A, CSTPP1, CPE, RAD21, MRM2, DBNL, ERBIN, FAM111A, CKS1B, DNAJC13, PPP6R1, TEX22, RNF180, ESPN, COL8A2, CKAP2L, ALDH6A1, THYN1, LRCH4, DCXR, TRPC4, STMN2, PLAU, ZSCAN25, ORMDL3, L3MBTL1, OR51E2, TIPIN, PDE3A, ZNF704, ATAD3C, LRMDA, CLIP2, KIF24, PRC1, H3C8, ZNF367, GPR37, OPLAH, LBH, POLA2, NOL6, TNPO3, RBM28, ATAD3B, MCU, CECR2, CRYL1, PCYOX1, H1-5, FAM114A2, MICU2, PLOD3, GINS4, PIAS3, RFC2, GTPBP3, TBL3, GREB1, KIF23, CAMK1, ZXDC, RAD23A, CCDC142, PIP, RHOF, MLXIP, HDAC9, ZNF497, B4GALT5, ABCA10, IGBP1, AMER1, CCNA2, A2ML1, ANKRD13A, COMMD7, DHX34, MYRF, KIF4B, ATAD3A, COL8A1, RIC3, MAP4K2, ATXN7, FIRRM, DHTKD1, COL1A1, MAN2A2, TMEM59, ELF4, VCAM1, RBL2, DPF2, ITGB1BP1, ANO3, PELI1, HMCES, ARHGAP11A, TFE3, NKIRAS2, MED22, TMEM158, PTPN12, SREK1IP1, TMEM127, USP42, CLEC16A, OCLN, GAS6, RGS9, IFI6, EPHB2, MAPK8IP3, FANCA, TAF6, VASN, INTS1, CCDC178, CLSTN3, MUC13, NOD1, RELA, ZSCAN29, SPARC, OAS3, DRC10, TICRR, E2F7, HERPUD2, PM20D2, SHFL, FBXL19, CAPN10, MAGIX, PGR, SLFN11, CCDC110, CCNYL1, PADI2, TRIM36, RDH11, ZNF251, CCNE2, KRT80, TAF11, TEX15, CEP250, AKR1C3, HGD, SGO1, ATE1, ZNF212, SEMA5A, SLC12A1, TIMP1, DAPK3, BUB1B, PRKRIP1, ERP27, PPP1R37, H2AC11, SIN3B, DTL, ZNHIT1, NEIL3, FBF1

Column: 10020_2024_789_MOESM2_ESM.xls-Table_S18-Unnamed_2
Genes (1211): SLC23A3, C1QBP, IFI44, SMPDL3A, CPNE1, PLPP6, PSMG3, SCNN1A, RASAL3, MED22, ZNF251, PARP14, P3H4, TP53BP2, TTC21A, CRACD, MUC5B, GINS4, ATP5F1A, CHMP5, RUBCN, PRR4, H2BC4, FTH1, ERV3-1, GPR37, ABCF2, RBBP8NL, XRCC2, PPP1R37, ISYNA1, PIP5K1A, DVL3, MNX1, FAM47E, PRKCI, ZSWIM4, ZNF256, ZNFX1, TMEM8B, MT1H, SAMD9L, PPP4C, DRAP1, IPO9, TMEM59, GIGYF1, SLC30A4, SNX29, SLC27A2, RBM10, ARL8A, ZNF335, MTBP, FBF1, ZNF213, CECR2, FES, DAPK3, CHLSN, MUC1, WNK1, TMEM184A, CAPN10, TEX15, TRIM46, ATL1, BCAT2, H2AC13, MDK, ELK3, VGLL4, SLC7A1, TMSB10, STX1A, SUPT5H, BCOR, H2AC21, ZNF584, AKT2, PRC1, MARK4, LDLRAD4, ASB6, SNAP23, CAPS, BCL9L, C1QTNF6, CCDC24, GABARAPL2, SLC12A1, PM20D2, TRAPPC9, RRAGC, ZNF668, NDE1, ASPM, SAMD9, PARP1, H3C8, TPX2, H2BC5, H2BC6, CFAP20DC, CLK2, CLSTN3, LDLRAD3, ZNF768, CDH3, ZBTB7A, PLEKHG6, ZNF263, ARG2, AKT1, EME1, SH2B1, PIP4P1, KNOP1, NFKBIB, THBS3, MSANTD2, MMP11, ZNF511, CHAC2, RNF180, TBC1D9B, SSH1, QPRT, UGT1A7, OGN, NOD1, SQLE, PDAP1, EPHB4, PAX5, HLF, TMEM115, CEP55, SIX5, ARFGAP1, DERL1, DIS3L2, CEP164, CKAP2L, TOP3A, BAZ2A, UCKL1, WIPF3, SERPINB6, TRIM36, HELZ2, PDE3A, SAFB, SPC24, LRCH4, GRB10, PABPN1, DDOST, GSDMD, MUC13, CRTC3, WASF1, ARHGEF1, YIPF1, H2BC10, NINL, THOC6, HELLS, SUN1, VASN, MYRF, H2AC11, COMMD7, PRKRIP1, ELP2, PLEKHA7, RSAD2, GPRC5A, IGF1, YEATS2, MAPKAPK2, KLF13, PAK1, RNASEH2A, MLXIP, CARM1, HAX1, KLHL31, ELOVL7, TGIF2, NR1H2, PIEZO1, PHYHD1, ZSWIM8, H3C11, OAS1, ADI1, KIF4B, MRPS31, FBN2, NCOA3, DNMT1, MAP4K4, RAB8A, CAMK1, SEMA5A, CDCA7, RECQL4, ZNF787, INHBA, TBC1D31, GABRG3, ZGPAT, HERC6, E2F1, DYNC2I1, KCTD5, REPS2, RSPO2, ADH5, ABHD15, PAGE4, STK38, H1-10, DDIAS, AGRN, FAH, DNAJC3, ANKLE2, KLHDC7B, B4GALNT3, MAFG, SGK2, HOOK1, TRIP12, ACTR2, ZNF707, OAS3, NELFB, S100A11, RRAD, ATAD5, HTR7, PRKCD, H2AC4, RAB12, ZFPM1, PBK, CHD8, PCK2, IGBP1, SMPD3, WHRN, DSN1, HGD, ACKR2, EDNRB, MYBL2, FANCI, GTF2IRD1, MORN3, ZFP36L1, FRMD5, BAHD1, LIMD2, OAS2, ADGRL2, C19orf47, ACSM5, RNF40, POM121C, USP42, SRPK3, CCNB2, GNPDA2, NEIL3, KRT19, ZSCAN21, PPP6R1, PSMC3IP, XPNPEP3, CEP170B, CRACDL, OVOL1, NUDT1, CDH17, NOXA1, KRIT1, AKR1C3, TLNRD1, H2BC9, AP5B1, POLD3, ZNRF2, CTH, NUBP2, CTSA, SCAP, B4GALT5, ENDOD1, CHAF1B, C11orf24, TCOF1, APBA3, DHX34, EXO1, CCDC71L, AEBP1, ESPN, NEO1, ATG7, MAPK14, LCN2, GLTP, SDC1, NFATC2IP, RMND5B, MTG2, KMT5C, GTF3C5, TRAF3, GARS1, RAB33B, GPR141, SUGP1, TSPAN1, FSCB, DDIT4, DLD, GEMIN7, RBM28, AVL9, GRAMD1A, KIF26B, NEMP1, DIMT1, JRK, ZFC3H1, RGS9, RBM12B, OR51E2, IPO7, MRPL55, MECOM, GNA12, ACADSB, CCDC125, CCNH, NBEAL2, NRXN3, PEMT, ZNF324, ZMYND19, PGR, COL3A1, RBL1, ZNRD2, DBNDD1, TRERF1, MORC2, MESP1, MT1M, CREBBP, HERPUD2, RELA, CLIP2, AKAP7, BRD9, EPSTI1, MAP1LC3A, PELI1, KNTC1, EIF3A, TACC3, ZNF579, ROS1, TNFRSF12A, SP110, PTBP1, RASSF3, CDC37L1, CHRM1, MBD6, DHX58, GATAD2A, CENPU, HNRNPU, ZXDC, MAGIX, ARHGAP39, RAE1, LY86, RALGPS1, TRIM17, ATP1B1, ANTXR1, SLC17A4, PLEKHO2, AP4M1, DIDO1, TXNDC16, MICU2, TSC22D2, PLA2G4F, MRGBP, KLK2, RASA2, SMC1A, SETD5, BRF1, CENPL, ARID1A, H2AC8, PLEKHA5, BRCA1, ZNF337, NEDD4L, JOSD2, SPARC, C19orf53, BMP2K, IL32, ECT2, NRP2, FCGR2C, KCTD13, L3MBTL1, PDE4D, DHTKD1, PLEKHA8, FAM168A, CDT1, CHD4, BCL2L1, MSL2, FBXO45, TAF11, NUF2, TWIST1, MAD1L1, ANKIB1, SMKR1, DNAJC13, PCNX3, PTK2, TIMM21, PSME2, TONSL, ZNF346, TAFA2, PBX4, SACK1D, ITGB1BP1, CDK5RAP1, TIPIN, ADPRS, CSF2RB, KIF15, SMC5, CCNF, MINDY3, OPLAH, MED25, HARS1, ARRDC2, ATF7IP, FMO5, RMI2, ARHGEF5, GSK3B, EYA2, COL10A1, CHAF1A, KCNK17, SH3KBP1, FKBP10, SKIC3, KCNAB2, FGD1, SLC35H1, DDX41, MELK, PCNT, GREM1, TFAP2C, IRF7, H2BC14, INTS1, DNASE2, HS1BP3, WNT7B, ATG16L2, FBXO33, DBNL, ATP5PB, H2BC11, ZKSCAN3, NAA40, VCAN, MARK2, RIC8A, BTN2A2, A2ML1, GATAD1, MAPK8IP3, KLK3, SH2B3, CHEK1, PIP, CEP250, GPRASP2, RGS16, PYGO2, MMP28, PHRF1, BANP, TMEM127, ATP5F1C, SCRIB, BHLHE40, ABCD1, PARP10, YOD1, SCN7A, TLR6, MGRN1, HIP1R, SIN3B, CP, LEMD2, CALML4, MRM2, MCM5, CDK16, FAR2, H1-4, DDX23, GLUD2, GMEB2, MTMR14, STK36, GNAS, KEL, BMF, KIF2C, HDDC2, HOXB7, UBAP2L, NPY, OCLN, RBL2, HOXB6, FBXL6, FEN1, TMEM132A, RHOF, LAPTM4B, NOCT, ZNF217, REXO4, CCNYL1, GTF2I, FANCC, PDHB, SLC26A6, CDC37, TRAIP, GTPBP3, EZH2, PRKCSH, PLCH1, ZNF12, C5orf24, SEMA4D, JADE2, ZNF367, STAM2, GLB1L2, SCNM1, ALG5, ADAMTS6, UNC5D, SFRP2, SREK1IP1, GTPBP2, GAL3ST4, WEE1, SLC45A3, CAPN13, IFNAR2, CCDC110, LRWD1, CDCA2, SNX8, DNAJB6, PARPBP, E2F8, POF1B, ARHGAP6, RACGAP1, ATP1A2, IQGAP3, MCM8, FAM111A, IFI27, SMYD5, NRF1, ZBTB43, RCE1, H4C9, POLQ, EPHB2, PLCE1, ERN2, AMIGO2, MCU, CIITA, SLC35D4, PABPC1, ZNF282, ATAD3B, SRD5A2, TTYH3, NHSL1, AEBP2, UBN1, CAPN2, ENTPD5, NCK2, STX2, H1-5, PLCG1, MTA1, CAPN12, SNRNP35, KLK4, SLC2A12, PLXNB1, SEMA4F, ANO3, TMPO, NUDT10, MIDN, COX17, AMIGO1, PLEKHH2, LTBP1, SEC13, PRPF3, DGKQ, HPSE2, ZFP62, IL2RA, HEBP1, MCM6, ZNF497, KHDC4, H2AC12, UNC93B1, COL8A1, PCYOX1, SERTAD2, ARMC10, BAP1, ZNF250, SHARPIN, TMEM256, PRCC, ABCA5, SCAF4, SF3B2, HJURP, CRYBA2, ANLN, ZKSCAN5, MYZAP, MCM3, HOXB5, ALDH6A1, CASP10, PLCB3, BRPF1, MAPK3, ECEL1, PRR11, AMER1, GDPD3, LIFR, GAS6, MED14, WDR62, SUV39H1, CAB39L, CFL1, CDKN2A, OPTN, ZNF513, CCDC124, TRPC4, H2BC17, FAM193B, SMAD4, RUNX1, MAP3K10, ZKSCAN4, LOC102723407, ACADM, INPP4A, GATAD2B, E2F2, CCNA2, USF2, CDH24, CHRAC1, SPAG5, WDHD1, ARHGAP17, PLAU, KIF11, IQCC, METTL21A, CDR2, ZBTB16, HASPIN, KIF23, SIVA1, RFC2, FOXM1, DNAJC30, NCAPG2, ACTN4, SERTM2, DDX39A, SUCLG1, CCDC178, ALDH3A2, SYT4, SLC37A3, TNPO3, CSTPP1, MAGEB17, WRAP73, TOM1L1, TRIM14, FAP, ANKRD45, FCGR2B, STMN2, TMX3, SBK1, SEMA3C, KIFC2, MXRA8, ATE1, DYM, NPRL3, DDX60, CLEC16A, CAPN6, BTN3A1, ZSCAN29, SRPK1, LRRC31, PDZRN4, NOX4, MED12, MSL1, PLEKHH3, LGALS4, CCDC186, SPRED2, XRCC1, SEPTIN8, INO80C, BCL7C, POLG, ZNF777, KLHL35, FAM114A2, SGO1, CYP39A1, AFF3, GCC2, CCP110, KNL1, KIF14, DPF2, YJU2B, SKP2, RAC1, H1-3, PTPN12, METTL22, HDAC9, ANKRD13A, INPP5E, H2AC15, RENBP, LPIN3, PTPDC1, TULP3, FCRL6, POLR1A, THYN1, LYSET, UBAC1, HUNK, HSPA5, CEACAM5, DUSP15, DPP9, TCHP, MGAT4B, LMBR1L, WIPI2, MAP1S, HMCES, TNPO2, KRABD3, HDGFL2, LURAP1L, RAB6B, AKAP8L, PATL1, UBE3B, FOLH1, KDM2A, DTL, CEP131, CCNG1, HILPDA, MAP4K2, CDC45, CTNNBL1, FKBP9, CDK7, CCDC191, JMJD8, ZMIZ2, TSPAN9, TFAP2A, SLC12A9, PLEKHH1, NFATC2, RAB27B, HAPSTR1, ASTN2, TCEA2, CLDN4, DCAF15, ITGAM, RAD21, HIP1, COPS3, WASF3, GIT2, ZSCAN9, WIZ, WBP11, ACOX1, SCAMP1, SYK, TMPRSS13, CENPE, C1orf35, CASP2, SPOP, HSPA6, TBCC, ARHGDIG, KBTBD2, SPPL3, KRT80, LRMDA, CNOT3, IFIT3, FBXL12, ANKMY1, TYMS, KIF3C, ACP3, MAN2A2, NKIRAS2, ALG6, STOX1, H3C7, SGPP2, RHOH, CPSF4, EGLN3, CDKN2B, CC2D1A, TRIM41, CHST15, CHPF2, CENPI, NAAA, FAM193A, TEDC1, NOP9, CMTR1, SLFN11, CEP72, VIL1, FGD3, CHRNA2, TNFSF13B, EPPK1, LARP1, BGN, MCM2, RBSN, OSBPL11, ORAI2, C1orf159, PABPC5, PIGQ, ATAD3A, PLOD3, CCNO, FBXL19, GAS2L3, SH3GL1, FANCA, PEX26, HDAC7, PADI2, OR51C1, CDNF, LBH, GJB1, ABTB3, TRPM8, CDKL5, HSD17B2, ABCA10, DRC10, CPE, SKAP1, GTSE1, H2BC3, NUDT15, TPD52L2, SLC7A5, SCP2, CISH, SV2C, C15orf40, PDE4DIP, ALDH1A2, HCN3, TMEM184B, COL8A2, TMEFF2, INAFM2, GMPS, WDR90, SRPK2, MED24, RALY, TMPRSS4, RAD54L, NUP62, ADAP2, ZNF30, GPR35, NCAPD2, ZNF398, SMC4, HNRNPUL1, RAB43, CDV3, TCF20, DCXR, HTR1F, LMNB2, EIF1AD, PARD6G, TICRR, APOH, TYK2, ZNF704, IFIH1, CUX1, MMP26, TOPBP1, NUDT12, GNPTAB, KGD4, BUB1B, CTHRC1, NEK11, ZNF530, JKAMP, ORMDL3, WDR83, H2AC14, SPPL2B, CLSPN, LSM14B, SLC24A3, OSBPL10, VDR, JPH4, PRKAG2, THBS2, CCNE2, TAF6, ALDH1A3, DSEL, AGL, ATXN7, RBCK1, FCGR2A, ARMC9, SCFD1, CDKN3, SPCS3, MED13L, ELF4, OTUD5, KIAA1549L, TRIM69, C2CD3, ODF2, COG6, CRYL1, SLC16A3, UBE2T, ANKRD50, IFT56, HNRNPA2B1, PCCA, SPSB3, FASTK, SPINDOC, OLR1, CKS1B, NMNAT3, TMEM158, GET4, SHFL, STC2, ZDHHC18, NCOA7, IL4I1, MOAP1, SCN8A, ZNF695, ADAMTS2, PACS1, ACYP1, FRY, PLXNA3, KIF4A, CACTIN, APOF, ADM, PHF6, RASSF1, TAGLN2, E2F7, VCAM1, ABTB2, HSF2BP, ILF3, CCDC92, H2BC13, SP1, TXNL1, ZBTB11, CDON, ZNF696, CCDC107, VHL, RAD23A, CDCA5, SLC39A6, RFC5, OASL, ALDH9A1, COL1A1, CDK18, GREB1, C7, UBE3C, PTRHD1, TBC1D10B, KIT, CTSW, DMWD, CIP2A, CACNB3, PLK1, ADAR, ZNF324B, CRIP2, ELN, PIAS3, MUS81, DNASE1, ZNF500, ERBIN, NAGK, HPS3, CTSZ, DPP4, ACSL3, VKORC1, KIF24, SLC25A20, IFI6, AKAP6, ZNF518B, TMEM65, TRAF2, BUD23, FAM13C, CENPF, PRR16, PLK4, RDH11, REEP4, CDC20, ZNF646, CHTF18, ARHGAP11A, ENTREP1, FAF2, SLC29A2, PRKACA, MEX3A, ERP27, FZR1, HNRNPL, OIP5, COLGALT1, NSD2, RASSF5, MYPOP, SPSB2, TIMP1, ITPKC, P2RY11, TACR1, ADCK5, RIC3, NSUN6, ADAMTS16, TNNT3, RABL6, VPS72, RSBN1L, TFE3, TMEM43, TBL3, DYNC2I2, UBXN11, CD86, ZBTB5, TOP2A, ITGA11, MKI67, OGFR, CEP135, IFI44L, POLA2, DUSP4, RAD51AP1, IGSF9, SPR, POLR2J, CIT, ZNF212, ZSCAN25, AP5Z1, FBXO25, PDPN, MCM7, TJAP1, SULF1, XXYLT1, MAB21L4, RCN3, LRRC20, ADCY9, NOL6, H2AC16, C2orf68, VSIG10L2, ZNHIT1, SDC4, FIRRM, SAXO4, CYTH3, NUSAP1, IQCE, ZNF394, RBM15, CCDC142, PPM1L, LIG1, KDM5B, B3GALT5, SMARCA4, SMURF1, PKD1, ATAD3C, EPHX2, SLC30A2, TEX22
